Paper: PMC6143818
Gene lists read by software from the paper's tables and supplementary files (Rummagene). Names were converted to human gene symbols, whatever the organism studied; row order is not kept.

Column: Table_1.DOCX-0-Antigenic_target
Caption: CpG-stimulated B cells were restimulated with PMA (**1**)  Click here for additional data file
Genes (13): CR2 IL6 CD48 CD86 IL10 CD5 CD38 CXCR5 CD27 CD80 CD19 CD40 CD24

Column: Table_1.DOCX-1-Mixture_1
Caption: CpG-stimulated B cells were restimulated with PMA (**1**)  Click here for additional data file
Genes (9): CD27 IL6 CD19 CD80 CD40 CD86 IL10 CD24 CD38

Column: Table_1.DOCX-1-Mixture_2
Caption: CpG-stimulated B cells were restimulated with PMA (**1**)  Click here for additional data file
Genes (9): CD19 CXCR5 CD38 IL10 CD48 CD24 CD5 IL6 CR2
